Gene lists read by software from the paper's tables and supplementary files (Rummagene). Names were converted to human gene symbols, whatever the organism studied; row order is not kept.

Genes (10): AREG, CCL2, GAPDH, IL6, ITGA2, LAMC2, MMP7, SERPINE1, THBS1, VCAN
Column: mmc1.docx-0-Gene_symbol

Paper: PMC11738784
